Paper: PMC10559315 (part 2 of 7)
Source: Rummagene, which extracts columns of genes from supplementary tables. Genes are given as human symbols even where the study used another organism, and not in the table's order.

Column: NIHMS1928283-supplement-5.xls-c2_not_c4_DAP_linked_DEGs-AAGAB
Caption: importance of host chromatin remodeling for cell activation, proliferation, and apoptotic resistance facilitating immortalization (**Table S4**)
Genes (612): MACC1 EBI3 FKTN INPP4A APBB1IP ANAPC7 TLR10 CD69 RFC1 TIPARP BOD1L1 ANKDD1A MSI2 HSD17B12 AHRR MKI67 ABCC4 PIM3 RRM2B FMNL3 SMS VGLL4 SEC14L1 HSPH1 EPC1 ZFP36L2 TNFRSF13B UCK2 ADAMTS6 BID DMXL1 COX20 PDSS1 SHQ1 SLC15A4 TYW1 ATF3 AP4E1 WASF2 AGK SH3BP5 SUB1 ANXA4 NDUFV2 MARCKS CORO7 TANK EBF1 CD40 PFKFB3 GNG7 SIPA1L1 IER5 PPFIBP2 AUH BACH1 ANKRD28 LRRK2 FARP2 NFAT5 MEF2C NFKBIA CERS6 LRCH1 HIPK2 CYTH1 AKIRIN2 SARAF RNF34 DUSP10 FILIP1L INTS7 STK26 HHAT EHD1 ESYT2 ZMAT3 FOXN3 ABI2 CCDC14 PELI1 PEX14 FOSB NDUFA12 CSNK1E HDAC9 ZDHHC14 IKZF2 SMAD3 INSR ST7 FOCAD PTMA MEF2A PCCA USP34 STK24 FRMD4A RUNX1 LPCAT1 GGA2 ZMIZ2 IQGAP2 PDE4B GYPC FTL IL6ST ZBTB32 BCL10 ACTR3 GOLM2 EP300 HPCAL1 LMNB1 TMEM243 DAAM1 RNF216 DNAJC15 CAND1 CIRBP RGS1 CABLES1 FNDC3B PLEKHA7 CCR7 IFIT3 LMO4 HIP1 MGAT5 ACSL3 SMYD3 CRADD MBP MED13 CYRIB RAPGEF2 MIMS1 SYTL3 PMAIP1 ILF3 TEC CLINT1 SMC3 NOL11 ZNRF2 PSMD14 VAV3 SGPP2 NR3C1 SNX10 RPTOR SLC30A6 MAPK1IP1L SAP30BP PDPK1 CHD1 CD86 PRKDC NCK2 TXN2 CD83 FOXP1 JAK2 RAB9A DMAC1 BASP1 SH2B3 HIVEP3 TOMM20 ATXN1 NAMPT ARFGAP3 IRF1 CCL22 TNFAIP8 ABHD3 TPT1 IL10RB SSR3 EEA1 PLEKHB2 CYBB RAN RPA3 CD99 PPIF RNF19A HNRNPA3 MAX RGS10 MCM3 WWOX CARM1 RASA2 DOCK2 ATP1A1 RB1 EIF1 RAB11A CREM TMCC3 UST RBM47 NFATC2 MB21D2 ETS1 ENTPD1 ZZEF1 CD53 NAP1L1 FADS2 PRKD1 ZC3H12C DCUN1D4 AMFR COPB2 ANK2 SEC61B AHR KAT6B DNA2 RBM26 ENSA CUX1 AK4 ZNF710 KIF13B PIKFYVE TLE3 AZIN1 STAMBPL1 CASP7 NASP JAK1 LGALS3 RRM1 PDCD1LG2 AUTS2 NBAS CCDC88C CD164 OFD1 PARVB FAM117B IGF2R IRF8 KSR1 FBXW7 LARP7 DNMT3A TTI1 NCOR2 CD300A CCDC167 MAP3K14 SERPINB1 UBE2G1 PKM B3GNT2 SUN1 MRPL39 KLF6 RNASEH2B SLFN11 TNFAIP3 MCPH1 DMXL2 REL SLC41A2 WDR36 CBLB ZFP36L1 CTSH CDCA7L LMNA ABHD2 RERE UBE2E1 SMIM14 PREP RIC1 UBAC2 ALOX5 ZFAT PIK3AP1 SLF1 AKAP11 ASMTL ARHGAP26 PTK2B CPEB2 CAMK1D ENOSF1 SLC35F2 RPA1 LPXN ZBTB38 VKORC1L1 TRAF3 SUPT3H HIVEP2 ANP32A VASP BUB3 MZT2A CR2 PSMA6 DHRS7B RUNX3 HIVEP1 MYO1G TUBGCP3 VIM XKR6 ARL14EP SIPA1L3 PREX1 EEF2K C21orf91 SLC43A3 AMPD3 P2RY8 BATF RTTN PPAN CREBRF AGO2 MMS22L CD44 ZFAND6 RACK1 PLCG2 SAMD4A FAM53B PMVK SP100 RCBTB2 ARHGAP25 ZC3H7A SH3RF1 RAI1 TMEM33 MYCBP2 BCL11A CLIP2 LAMP3 SDCBP RDX NIFK ZNF608 ARF6 WEE1 GSTP1 HNRNPL TNFRSF8 FKBP5 NEK6 LAT2 STK17A NIPA1 ETV6 FLNB HVCN1 RFC3 HSP90B1 ST3GAL2 PUDP SP3 POLA1 LTA DEK RAB31 TFEB BCL2A1 AGPS PDHX FYN PIK3C2B AFF1 NEDD9 RREB1 ASXL1 LY86 SYNCRIP ARHGAP31 MYH9 MYO1E NLRC5 GALNT2 COMMD1 ARID3B MCL1 FMNL1 RPL39 CHIC1 MTDH BACH2 SDCCAG8 CAST DUSP22 ITPK1 MRPS6 CHSY1 CHD7 EIF2D LHFPL2 MDM4 ATP2B1 GPR174 SLC7A11 COMMD10 DUSP2 MIDEAS JARID2 LY9 SERTAD2 CHST11 MAML2 PCBP1 HERPUD2 DDX10 SREBF2 ABR MAP4K1 PDXK CRK PTP4A2 PISD BICD1 INPP5A FOS PARP15 ELOA C1GALT1 KIF13A TRAF1 WWP2 ARID1B TMEM181 RHOBTB3 FUT8 CPEB3 SFMBT2 DOCK8 GALNT1 NFKBIZ ARID5B MAP3K13 FASTKD1 AKAP13 ANKH NR2C2 PCYT1A OGDH RFFL EXOC3 PRAG1 FYRD1 IL2RA STK3 B2M SORL1 GFPT1 MPG USP12 CORO1C IRF2BP2 CRYBG1 ZNF804A CCND2 RRAGB ANKRD46 TSPAN14 ANXA11 VOPP1 WDR26 TNIP1 OSBPL9 SPIB TFDP1 THUMPD2 ACSL1 CLEC16A LY75 TES UTRN MTMR3 LSP1 PRKAR1A PLEKHG1 MAN1A1 MYC IER2 DUSP4 PIP4K2A MANBA PANK2 RHEB TMEM131L KCNQ5 ISCU TOPBP1 RNF169 SNX9 UBE2Z RAB11FIP1 IL21R EPM2AIP1 MAPK6 TRIP12 ZC3H14 RAPGEF1 AGPAT5 WDFY1 PIK3R6 TET2 CELF2 ACYP2 TMEM156 KIF20B SUSD6 EPS15L1 YWHAZ GNG2 PACS1 CAMSAP2 TCEA1 PFKP HECTD4 CUL1 RBL1 SCARB1 TXN POLR2E NTNG1 PTTG1 INPP5D GPR137B SRGN TYMS PPARGC1B CBFA2T3 IDH2 CD70 ARHGAP5 MNAT1 CTNNB1 CD226 UGCG MYEF2 GNA13 RYK NUB1 CYTIP EHMT1 MAST4 TBC1D14 TNFRSF1B THADA PDCD4 RIPOR2 DESI2 FARS2 SMAD7 SPIDR SGMS1 POU2AF1 FOXK2 ABTB2 TBCEL ITGA4 REV3L GPCPD1 AHNAK SSBP4 CD58 NIPAL2 PDE3B PCBP3 DAP GATAD2B NUP93 SLC35F5 SERP1 EMP3 IKZF3 RAD51B CD82 MAPKAP1 CD22 MGLL RAB27A SEMA4D RPLP1 SLC25A46 CDC42EP3 CAB39 ASAP1 TRAPPC12 LDLR IFNGR2 ERH TMX1 SMNDC1 JUND RPRD1B ZDHHC21 MYO9B MKLN1 EVL COG6 AP1G1

Column: NIHMS1928283-supplement-5.xls-EBNALP_c2_not_c4_DAP_DEGs-ACKR3
Caption: importance of host chromatin remodeling for cell activation, proliferation, and apoptotic resistance facilitating immortalization (**Table S4**)
Genes (289): TENT5C IL1R1 ROR2 SLC35F5 TOMM20 TENT4A DMRT1 MB21D2 CDC42EP3 NIPSNAP3B AMER3 AHR SH3RF1 PREP RERE ODF1 KIF14 CD58 ANKH MLLT3 TBXAS1 SLC9A3 HLX PMF1-BGLAP LGSN GPR174 RRAGB ANKRD46 MGAT5 TNFRSF21 SPSB1 THBS4 MRPL36 VCX3A CHST2 NEK6 MAP3K13 PARP15 ARRDC3 EGFR TCEA1 ANK2 SLC2A9 ILRUN HCRTR1 ARHGAP31 SLC35A2 AGTR1 G0S2 TMEM37 CBLB AGPS TNP1 BSPRY SEC61B ROPN1L CSF2 ZNF608 ARHGEF3 GPR137B KCNK9 RGS1 CERS6 LHX2 PDCD1LG2 LPCAT1 THADA ITGA4 TANK TINAGL1 UGCG DLX2 ANKRD28 EPCAM CLIP2 MANBA CD180 NFKBIZ CAB39 AKIRIN2 GPR157 SCARB2 EFNA5 ACTR3 IL6R FAM167A MTDH MAGEB2 VASH2 FKTN POC5 PRXL2B KIF5C CSMD3 FBXW7 NME8 PRAG1 TNFRSF1B GPR55 RAB11FIP1 TOPBP1 MZT2A PAX3 LMNA COPS8 FNBP1L PRLR TOPAZ1 HNRNPA3 ICA1 ADAM19 SLC30A6 IL10 PLEKHA3 MGARP KIF13B LTA HIPK2 SMIM14 SPAG16 KCNH1 SERTAD2 AGK STAT4 ZBTB38 EGR3 LMNB1 RNF19A TMEM181 NIPAL1 OR2V2 REV3L HS1BP3 SLC1A1 TRIP12 STEAP3 EBF1 GADD45G RPA3 HSPA4L SEMA4D S1PR1 SLC22A5 SGCD HIP1 XXYLT1 SUPT3H EXOC3 HERPUD2 INPP4A ESYT2 SHQ1 LGALSL AZIN1 DNMT3A EML6 IL18R1 BFSP2 POU5F1B CRYBG1 AUTS2 CLINT1 UCK2 PROK2 CHI3L2 ZNRF2 SP3 CLIC5 TNFRSF8 SH3BP5 PPARGC1B CD86 DNAH7 KCNN3 DUSP2 OR2AJ1 MACC1 TRIB1 SGIP1 SP4 PDE4B SLC7A11 EPB41L4B NAGK VAV3 INPP5D WDR36 ARHGAP25 AK4 DHRS3 PRKDC COA7 PRDM1 BATF3 CHD7 ZFAT SLC1A4 SARAF C1orf105 OTP CEBPD SOBP GABRR2 F2R ARMC9 ID2 PTP4A3 DUSP22 MAN1A1 RNF19B SP100 MEF2C LHFPL2 SPARC MKLN1 ZDHHC14 SLC29A4 INTS7 NFKBIL1 MCL1 SUB1 GPR31 NIBAN1 ARHGAP26 OGDH PNMA2 ARID5A DMAC1 ZC3HC1 FOCAD BHLHE40 BEND6 TET2 CTNNB1 GK ZBTB10 ST6GALNAC4 DNAJC5B PPID BCL2L11 AOPEP ZNF250 NKRF SEMA4C GFI1 NMUR1 XYLB GALNT2 TAF1B TNFSF10 PCBP1 RASA2 NEUROG2 NKX6-3 TAGAP SERPINB6 COMMD1 AFF1 DTHD1 ZBTB17 NLRP3 MCPH1 FNDC3B PAQR8 USP34 DUSP4 AUH AGTR2 PTTG1 CCDC80 CYTIP GARIN3 TLR10 GLDC UPP1 TFEB ADAMTS12 PUDP CTSB RGS3 ZMAT3 KLF14 NAMPT TMEM154 ZFP36L2 PTTG2 IL19 UST GPR82

Column: NIHMS1928283-supplement-5.xls-EBNA2_c2_not_c4_DAP_DEGs-ACKR3
Caption: importance of host chromatin remodeling for cell activation, proliferation, and apoptotic resistance facilitating immortalization (**Table S4**)
Genes (201): FOCAD IL1R1 PTTG2 ARHGAP26 VCX3A NMUR1 IKZF2 FYN ANK2 F13A1 DAP SERPINB1 DUSP4 TCF7 DENND3 RRAGB TFEB EXOC3 MRPS10 TMEM243 PDCD1LG2 EML6 ODF1 LGALSL NEK6 CSMD3 EGR3 TMEM130 GALNT2 LMO4 RERE TOPAZ1 RIC1 NKRF PROK2 LBH SPSB1 CDC42EP3 SPATA3 SP3 GPR55 PRAG1 RGS3 C1orf105 NEDD9 INTS7 MCPH1 POLA1 NR3C1 DUSP10 ARID5A TNP1 GPR25 MGLL RGS1 LETM1 CHI3L2 TOMM20 ZFP36L2 P2RY8 INPP4A FGR EFNA5 CAB39 HERPUD2 ARID1B S1PR1 ICA1 DMRT1 TMEM37 CHRNA9 MKLN1 TRAF1 ESYT2 CRYBG1 HEY1 FAM9C ZDHHC14 MSX1 GPR157 MAN1A1 VKORC1L1 UST TENT4A RNF216 UPP1 TJP2 AUTS2 FKTN ATP1A1 PIM1 TMEM131L GPR174 TRAPPC12 IER5 DUSP2 THEMIS2 RUNX3 SYTL3 EPCAM GCSAM LHX2 SEMA4D SLC9A1 ZBTB38 CLINT1 F2R XXYLT1 SH3RF1 AMER3 PTK2B LPCAT1 CR2 SH3TC1 POU5F1B RAPGEF2 PDGFA ADAP1 KCNS2 PMVK B3GNT2 TNFAIP3 ZFAT NACC2 IL19 SLC22A5 GUCY2F HSPA4L PTP4A3 GADD45G TP73 ZBTB17 AK4 DCAF17 GPR15 SPACA1 DNASE1L3 LTA PREP GPR137B IRF2BP2 CNKSR3 MAN1C1 ZMAT3 MACC1 TYW1 TMEM250 LMNA ANKRD46 SPAG16 KCNN3 ADTRP NKX6-3 EFCAB9 ADAMTS12 SDC3 MCL1 IRF1 OTP FAM3D CCDC167 SLC2A5 TNFRSF1B SLC1A4 GPER1 RAPGEF1 NECAP2 PTTG1 OGDH ID2 AGPAT5 ZFYVE28 RPA3 TNFRSF8 SAP30L UGCG MLLT3 DOCK2 CXCR6 H2AC14 LAMP3 CUX1 INPP5D DUSP22 NEUROG2 EGFR TMEM181 TAF1B IL10 COPS8 MUC17 GPR31 HIPK2 PPARGC1B NID1 YWHAZ PTAFR LY86 HIVEP2 MARCKS CLIP2

Column: NIHMS1928283-supplement-5.xls-EBNA3C_c2_not_c4_DAP_DEGs-ACKR3
Caption: importance of host chromatin remodeling for cell activation, proliferation, and apoptotic resistance facilitating immortalization (**Table S4**)
Genes (253): HIP1 FOXP1 TMEM37 BFSP2 AGMAT JAK2 KLHL6 GALNT2 AUH POU5F1B TMEM268 NAIF1 ST7 IL10 TOMM20 SOX4 MAST4 LPIN1 PALM2AKAP2 DNMT3A LRIG1 ARID1B RGS1 RGS3 ZFAT MMS22L TAGAP ACSL3 MAPKAP1 TENT5C SAP30L XXYLT1 HECA SLC35F5 ADAMTS12 AQP3 SLA ESR1 VARS1 POC5 FAM3D PRAG1 JARID2 HEY1 PTP4A3 HNRNPLL NBPF1 FOCAD SHQ1 RPA3 VCX3A GPR25 CCR1 CR2 RIMS3 SH2B2 CDKN1A EFNA5 SPACA1 DMXL1 ESYT2 RIPOR2 PRDM1 DNAJC5B RERE LY86 CCDC80 CHRAC1 LGALSL HRH1 PTTG1 HLX HERPUD2 IL6R RRAGB ATXN7L1 MIIP FGR IKZF2 PCDHGC5 DCAF12 ANKRD46 EPCAM RREB1 CUX1 EBF1 LGSN SP4 RHEB MRPL36 AFF1 COL15A1 SPARC KCNN3 MCL1 RAPGEF2 JAZF1 LPCAT1 HS1BP3 LBH ARHGEF3 AUTS2 CDCA7 CCR9 TMEM106B DCUN1D4 SNX10 THADA CSF2 HMCN1 TP73 FARS2 IRF1 TMEM242 FUCA2 SLC25A46 CHST2 F13A1 SERPINB1 SLC1A4 ODF1 KIF6 EQTN POU3F4 REL TERT AFF2 SPON2 SPAG16 UST CTLA4 SGK1 COMMD1 MRAS IFNA1 ST3GAL1 ANKH EPHB1 DENND3 CUL1 UGCG SCARB2 SOBP SNAI2 ARMC9 KIF13B TOPAZ1 SERTAD2 IL12B SPRY4 RBM47 LMO4 PASK GPR82 SDC3 S1PR1 SPRED2 TNFRSF1B OGDH INTS7 SP3 FKBP5 CCDC167 GPR137B PMF1-BGLAP ZNF703 COPS8 SSR3 B3GNT2 OR2B11 ICA1 LDLRAD2 SLC1A1 PROK2 BHLHE40 PDCD1LG2 SUPT3H FNDC3B COMMD10 CLINT1 TMEM130 CLIP2 TMEM131L CHRNA1 ADTRP LAMP3 CHI3L2 NFKBIZ MYC C1orf105 PTTG2 IRF2 ZNRF2 AGO2 NEDD9 NIPAL1 GCM1 ARMC2 ST6GALNAC4 BASP1 FNBP1L ZNF608 ATP6V1G3 ARHGAP31 TMEM243 TNP1 NBAS TXNDC5 IQGAP2 ROPN1L RIC1 DAP TRIB1 USP34 FIBCD1 AKIRIN2 FOXC1 NKX6-3 PNMA2 ARHGAP25 TBXAS1 CLIC5 PIKFYVE CHD1 MLLT3 THEMIS2 MEF2C TSPAN2 HIPK2 ID2 ACTR3 FCRL4 ZBTB10 CXCR6 GJA10 BOD1L1 SGIP1 MYO7B TRABD2A GCSAM RNF19A STAT4 MGARP SH3BP5 CTNNB1 SLC7A14 GPR174 SUB1 HDAC4 CRYBG1 MACC1 STK39 DNAH7

Column: NIHMS1928283-supplement-5.xls-c2_not_c1_DAP_linked_gene-Closest_gene
Caption: importance of host chromatin remodeling for cell activation, proliferation, and apoptotic resistance facilitating immortalization (**Table S4**)
Genes (576): PXDC1 CHD7 ANXA11 UTP11 BCAS1 PIGT IL2RA CHSY1 SPATA3 RIPK2 PASK LRIG1 GPR157 CLINT1 STAT4 RNF169 MTERF4 HAPSTR1 COG6 DESI2 DOCK2 SMARCE1 SCUBE2 COL15A1 GRB7 IL19 ANAPC7 MPC1 CRYBG1 MRPS10 BCAT1 HIPK2 PNMA1 CNKSR3 FOXK2 ATRNL1 TREH BICDL1 LRCH1 GADD45G LPCAT1 RALGDS MKLN1 CD53 PTGES2 ANKRD1 MARVELD3 MFSD6L MIMS1 GAL3ST2 RUNX1 ZBTB17 NID1 BACH2 ZMAT3 CSNK1E SLC25A51 SIPA1L3 AGO2 LMO4 CHST2 STRIP2 MSX1 TAF1B BBC3 SAXO6 CNTNAP1 PTK2B DHRS3 RGS3 ACSM6 RPLP1 SLC19A1 DUSP4 GPR55 MRPS23 MYC LARP7 IKZF2 MTMR3 FRMPD2 SDCCAG8 AGTR2 ANKRD46 GRK5 MFAP5 TCF7 PRKDC AGPAT5 RREB1 MAPK6 PSTPIP1 DUSP2 LHX2 ATXN1 AAGAB NFE2L3 EMX2 TMEM65 ASCL4 DNAJC15 MYO5C UBE2Z FOXN3 CD58 TMEM184B HMCN1 CACNA1D BATF3 GJA10 ACSL6 CHRNA1 CLEC16A FNBP1L TRAPPC12 PRR7 BCL2A1 CD44 MGAT5 FIBCD1 AKAP11 PREX1 EHMT1 SMNDC1 RNF144B USP12 CCDC68 TRAF1 DMAC2L ADRB2 MAP6 KLF6 NKPD1 FBH1 SLC43A2 NBPF1 ABHD2 CD86 SLC7A14 UCK2 TNIP1 IL10RB CHRAC1 SOX9 MED13 ASAP1 IL2RB TMEM61 SLC35F2 TNFSF9 ETS1 NUP93 MRPL36 FNIP2 THOP1 GMPR PROK2 MANBA GPR4 CUL1 GATA5 ABCA6 IFNGR2 POLI MSI2 SMYD3 GPR31 MYO9B DCAF17 RPS16 BID SNX11 FAM167A GJA3 ADAP1 KIF5C SMIM36 NR2C1 ITGAX VKORC1L1 TRPV3 NIBAN1 SLC1A1 PRDM1 PDGFB STK17A RYK PDSS1 TMEM121 IER2 ENO4 KMT2B DPP7 DTHD1 SNX9 ELOA IL6R NTNG1 HHAT GABRR2 MC2R ARHGEF37 SLC7A10 BCL2L11 WDR18 NTN1 ZDHHC19 ZDHHC18 RAB5IF GUCY2F JADE2 FAM117B APOBEC3A TSPAN14 AACS BACH1 E2F8 DUSP16 GDPD5 UST GPR15 DDX10 TFEB ACSL3 RDX ADO HSP90B1 CXCL13 TNFSF11 RIMS3 TPCN2 CBLB SERPINB6 SIK1 TOPAZ1 ZMIZ2 TRMT61A SGCD PEX13 ZC3H14 WNT16 PCBP1 TET2 TGM5 PTGIR HIVEP3 SGPP1 GPR25 MMS22L SYT17 SEC61A2 SUPT3H TRPV2 CLDN20 TMEM273 ARHGAP23 FAM3D UBASH3A ESPNL FAM53B ST6GAL1 CX3CL1 LRRC26 COL9A3 AP4E1 KIAA0040 CAMK1D NAMPT FOXC1 CD164 EFCAB9 CLIP2 MAX EBI3 MYCBP2 HECTD4 IRF5 ARC FRMD4A ILRUN ASMTL ARHGAP5 COMMD10 ADTRP SLC1A4 MAP4K1 AIM2 B4GALT6 CA5A INTS7 ERCC4 PHLDA1 GPT2 ENSA PRSS16 LRRC20 NDUFV2 WBP2 IL6ST EFHC1 CUX1 JAK2 IRF2 IKZF3 KCNRG ALPK2 PTPRS GNA13 DUSP10 WASF2 POLR2E GGA2 CBFA2T3 ZDHHC14 TBC1D7 HNRNPA3 FBXL14 CALML3 NFKBIA RFC3 CDC42EP3 ITGAE IL1R1 MEF2A UGCG WWC1 TRIM7 CPEB3 SEC14L1 FUT8 PARP15 MRPL39 P2RY8 BATF ABTB2 TMEM154 TRIB1 PBX4 EEPD1 PTAFR CELF2 CASP7 ACYP2 TICAM1 KSR1 TRABD2A NKRF FCSK EML6 SERPINB1 APCDD1L IDI2 STEAP3 ZFP36L2 TMEM268 ANKDD1A POC5 PPIF ADAM19 MTDH PCBP3 ZBTB38 JAK1 TJP2 TPRG1 LANCL2 NTSR1 PLCG2 KCNS2 PITPNM2 SCNN1B MYH9 CD34 SMAD7 FTL MAPKAP1 GP6 IL27 SLF1 SPIDR GAS2L1 RSPH1 RGS14 DYNLRB2 EPC1 RANBP3 AKAP13 RAB11FIP1 FGF2 PTTG2 EGFR TNFAIP3 NBEAL2 SPIB MYCBPAP ADGRD1 HIVEP1 ADAMTS12 KLHL42 WWOX ST3GAL1 ARRDC3 TOMM20 CADM1 TANK BCL11A CSMD3 MEAK7 ENPP5 COQ2 CHMP6 KLF3 RTTN PIKFYVE LMNB1 ST6GALNAC4 COTL1 HSPH1 ERCC6 LIAS KCNQ5 FRY RAB11A COL4A4 NLRP3 FUCA2 JAZF1 WDFY1 ZBTB32 UBE2E1 TERB2 CARS1 ESR1 CDH1 SASH1 LIAT1 DUSP29 MARCKS ECHDC3 TNFRSF8 AZIN1 HIVEP2 PREP ZNF608 SGMS1 ST14 NFATC2 GNG7 CILP2 TRIP12 RPA1 EIF4EBP3 DAAM1 ILF3 NCK2 REL CD226 LIPH ARMC2 MCM3 VGLL4 PIP5K1C CAPN2 KLK4 TMEM63B PPARGC1B CYTH1 SRGN TES MGLL IL10 RRM1 IRF2BP2 SGIP1 CCDC167 TNFRSF13B MAGEB2 ARF6 CDYL2 CPEB2 PVALEF SEMA4D NDFIP2 MINDY4 NEK6 CEACAM16 PDCD4 VANGL2 CHST7 AGTR1 EGR2 ID2 PDCD1 GPR137B TNFSF14 CHGB MBP A4GALT SDK1 CYRIB FGR SGPP2 MPEG1 TLE3 TNFAIP8 AP1G1 SH2B2 SACK1D PADI2 NLRC5 UBE2I TESC DUSP22 TRAF3 NT5C1A SMIM20 WEE1 CD9 ZC3H12A ZPBP2 LCN15 MAN1A1 PANK2 GPER1 IL12B PTP4A2 PLEKHG7 ABR TCEA1 HDAC9 BCL2 SIPA1L1 RPTOR CAB39 ITGAM ST7 ARHGAP25 DEK CTSH SRMS NFAT5 PLA1A COMP RELB ASXL1 FAM161A SLC15A4 EGR3 VAV3 NOL11 RNF19A RHOB WHAMM LPO LY75 PLPP2 G0S2 BUB3 GLDC ODF1 CARM1 OR1F1 CD82 KCNA2 CAND1 RGS9 CREBRF AICDA PPM1M GPR148 CRADD MS4A15 AUTS2 MB21D2 KLLN LSP1

Column: NIHMS1928283-supplement-5.xls-c2_not_c1_DAP_linked_DEGs-AAGAB
Caption: importance of host chromatin remodeling for cell activation, proliferation, and apoptotic resistance facilitating immortalization (**Table S4**)
Genes (206): UCK2 CAND1 ZMAT3 GNG7 SRGN TCEA1 TMEM65 CDC42EP3 JAK1 DDX10 SUPT3H IER2 ANXA11 KLF6 HHAT WEE1 LARP7 NLRC5 HNRNPA3 AZIN1 RPLP1 CD53 RAB11A ENSA CBLB TNFRSF8 ELOA MBP ILF3 CAMK1D SPIB PPIF ZFP36L2 IL10RB SMYD3 RRM1 STK17A TET2 RTTN CD44 MEF2A CD82 DUSP4 VGLL4 DOCK2 RPA1 TRAPPC12 MCM3 IKZF3 CPEB2 CUL1 DESI2 KSR1 P2RY8 ARF6 GRK5 PTK2B COL4A4 REL DAAM1 CYRIB MTERF4 ZDHHC14 FTL UBE2Z NFATC2 CARM1 TLE3 CPEB3 BCL2 TNIP1 TANK NEK6 WASF2 AKAP13 IL2RA MTDH LMO4 IRF2BP2 TRAF1 ACYP2 AIM2 EHMT1 TMEM154 CD86 ARHGAP5 LPCAT1 HDAC9 HSPH1 DUSP10 SLC15A4 PCBP3 DUSP2 JAK2 ST7 MIMS1 PCBP1 BUB3 MYCBP2 NAMPT ZBTB32 MGAT5 AKAP11 CD164 RREB1 PREX1 AP1G1 PREP SMNDC1 GPR137B TSPAN14 CBFA2T3 LSP1 COTL1 MGLL HSP90B1 MB21D2 PTP4A2 TES ARHGAP25 RYK LRCH1 CLIP2 CRYBG1 ATXN1 CTSH TFEB LY75 RAB11FIP1 SLC35F2 PDCD4 RDX ANKDD1A CHD7 DUSP22 CUX1 NDUFV2 MED13 TOMM20 SDCCAG8 TNFAIP3 ASXL1 AUTS2 BATF UBE2I PLCG2 MAP4K1 FUT8 PPARGC1B MAPKAP1 BCL2A1 GNA13 TNFAIP8 BCAT1 ABTB2 CARS1 CRADD FRMD4A NCK2 RELB PANK2 CYTH1 MYC CD58 NFKBIA MANBA CREBRF SEC14L1 SNX9 WDFY1 CCDC167 ASMTL RPS16 NFAT5 UGCG GGA2 CLEC16A RFC3 MYH9 PIKFYVE NTNG1 HIVEP3 TRAF3 ZBTB38 BACH1 RIPK2 NUP93 LMNB1 MAPK6 PARP15 ANKRD46 DEK EBI3 SGMS1 IL6ST CAB39 BID USP12 SERPINB1 SPIDR HIPK2 UST RNF19A ABR MYO9B SGPP2

Column: NIHMS1928283-supplement-5.xls-EBNA2_c2_not_c1_DAP_DEGs-ADAMTS12
Caption: importance of host chromatin remodeling for cell activation, proliferation, and apoptotic resistance facilitating immortalization (**Table S4**)
Genes (76): KCNS2 TOMM20 FGR NID1 IL1R1 CAB39 IL10 ZMAT3 GPR137B GPR15 TRAPPC12 FAM3D GPR55 IL19 VKORC1L1 INTS7 HIPK2 MARCKS PREP CLINT1 MSX1 ZC3H12A TRAF1 NEK6 MAN1A1 PPARGC1B CDC42EP3 ADTRP DUSP22 ST6GAL1 EGR3 PLA1A GPER1 ZDHHC14 HIVEP2 GPR31 PROK2 DOCK2 CUX1 DCAF17 TNFRSF8 LHX2 TOPAZ1 SERPINB1 TFEB CNKSR3 EFCAB9 MRPS10 P2RY8 SEMA4D UST PTTG2 ID2 CLIP2 CSMD3 TCF7 TAF1B IRF2BP2 TJP2 UGCG ADAP1 ANKRD46 GADD45G ZDHHC19 EGFR PTK2B AGPAT5 ZFP36L2 AUTS2 GUCY2F ZBTB38 RGS14 EML6 SPATA3 CCDC167 GPR25

Column: NIHMS1928283-supplement-6.xls-c2c5c6_not_c3c8_DAP_linked_gene-Closest_gene
Caption: 6 ! [3 ∪ 8] identified changes associated with successful EBV-induced immortalization (Figure 7; **Table S5**)
Genes (1370): STEAP3 KATNAL2 PNOC CCNL1 OTOF BBC3 SYNM RAPGEF2 PGS1 SPATA13 PHF19 IGF2R LRRC26 FOS ADORA2B NFATC2 CUL1 EHF SLC29A4 TPP2 CNDP2 SUSD6 ZC3H14 ERAL1 VEZF1 IL21R PRKRA MANBA LAMC1 PGBD5 SMCHD1 FGR PRAG1 CPEB4 XKR7 HSPA4L HECTD4 ACOXL RRAD NPPC SPR DENND3 MEF2A DLX2 MYO1D GUCY2F GRAMD2B B3GNT7 SYTL3 NFATC4 ALPK2 CHI3L2 NR2C1 POLR3F TMCO5A ZFAND2A PIP4K2A RNF38 SAXO6 MAN1C1 AGTR2 PLAC9 OTULIN DYRK1A KLF13 PTP4A1 ANXA1 CD9 GRPR VARS1 SYCP2L TTI1 COL15A1 H4C11 CCN1 SLC22A31 TSPAN31 MSI2 PAN3 MAP4 GAB2 ABHD3 FOSL2 SPRY2 NRARP BCL2 NCKAP1 NBAS HSPA9 WDR76 ZDHHC14 ERP44 CUX1 MRPL36 PCMTD1 EHD4 FRMPD2 SCAMP2 SUGP1 KLF12 SLC16A10 RBM38 SSBP4 KRTAP4-2 FAM171A1 HPSE ANP32A HMGB1 RHEX MRPS23 EPS8L3 SLC15A4 MYCBP2 RFC1 NFKBIA RANBP3 LHX2 TERB2 SMYD3 NTN1 PPP2R5E CPEB2 GALNT18 DNAJB8 ICA1 KAZALD1 MEF2D CHD7 OAS1 PECR IL1R1 RAB44 PLPP2 TIMP4 STAC2 CHST7 SLC35F5 ZFP64 PRKCB SLC12A3 JAK2 COMMD7 CENPW ARRDC3 MGLL SERPINB6 DAGLA CYSLTR2 HIC1 ENTPD1 MAST3 SLC38A1 FBXL14 CHST2 FAM89B F2R B4GALT5 DUSP4 RCBTB2 ZDHHC20 TTLL12 WHAMM ARHGAP18 CAMP BEND6 SOBP HNRNPLL UGCG KRT85 ZFP36L2 SH3KBP1 KIAA0040 BCL2A1 PDZRN3 ZNF35 CELF5 CD300LB TCF7L2 KCTD3 H2BC17 GPR55 MGARP ILRUN GTF2E2 TOMM20 FOCAD DCLRE1C BTN3A2 AIFM3 TXNDC5 HK2 NECTIN1 KLLN MACF1 ANO4 GZMB TSPAN16 TRADD LYRM4 CBX8 ZEB2 NXPE3 XYLT1 TNP1 COG6 NT5C1A ACSL1 MMRN2 NKPD1 ZNF485 ZFAT BATF3 MRPS25 PIP5K1C MID1IP1 PRR5 CABLES1 OSBPL6 OASL FABP6 FBH1 PUDP NIFK QPCTL CLMN RPL13 NCOR2 ASMTL RYK POU5F1B ETS1 PLPPR2 SPATA21 GPR25 SHQ1 DPF1 SH3BP2 NACC2 FCHSD2 STK39 SCUBE2 CLIC3 LRIG1 PEX14 PNMA1 COPS8 LACTB2 SRR RASSF3 NEUROG2 MCIDAS TERT ZNF746 TNFSF9 PRF1 MARVELD3 TOMM7 CD38 DBI TRIB1 ZC3H12C CTSB CREM RRAGD LPIN1 CLASP1 STK17B EIF1 ZNF358 ODF2 VLDLR ITPK1 SSH1 TIMP1 E2F2 WDR20 EGFL6 AZIN2 PIK3R1 RTN4R KCTD20 ZBTB38 MAP3K5 EMID1 FOXC1 FAM124A SHC4 MAPK6 CHMP6 SIX1 PCSK6 TNRC6B NRN1 LHX6 FJX1 RALGDS APOBEC3H PAQR8 NSUN7 CST7 IFIT1 STX18 RNF19A MOXD1 POLI CREBRF CEBPD NUB1 DNAJA1 FCER1G H3C8 CBLB TMEM198 RPL39 ACSL3 CSRP2 ADSS2 SPC25 ZBTB18 MTDH PLXNC1 AKT3 IL2RB ZNF311 PSEN2 CLSTN1 RTTN EVI5L TK2 MTMR3 TYMS LPAR3 ATXN1 PRMT7 MLKL DAP RCAN1 CALCOCO1 BORCS6 CUBN TGFBR2 ITGB5 GNA15 APOBEC3A AACS ACSL6 ZFTRAF1 GSTO1 CAND1 VPS33B RPA3 HRH4 RGCC DOT1L RMDN2 TAOK3 LAT2 BCL6 CEMIP2 ERCC6L2 ARHGAP26 DERL1 ARSB CRYGS ZKSCAN8 KMT2B TJP2 FAR2 SFMBT2 RBL2 LMNB1 SLC1A1 CCK TTLL6 ARMC2 GMFG RHEB TUBB ACSM6 MTHFR MXI1 PTAFR DMRT1 ABCA6 PIK3R5 TMEM121 DGKZ ZNF652 PRDM1 TSPAN2 FOXO1 B3GNT2 IL10RB LEMD3 AUH DMAC1 FAM151B ZNF763 FAM20B ERO1B SUB1 LIPH VWA8 UBASH3B NXPH3 MAP3K13 CAMK2D SLC7A6 PTPN22 DEPDC1 IER5 PIK3CG HSPB1 RAI1 SCN4A GAS2L3 CCDC9 TRAPPC12 SMAD7 SATB1 ANKRD1 TRMT9B CD164 NASP ZC3HAV1L BAZ2B CLEC16A GLIS1 TAF4 NID1 ARHGAP23 CDK5R1 SPN CDKN1B SLC25A46 PDCD4 GAS2L1 TCEA1 PRELID3A S1PR2 RIMBP3C WIPI2 SH2B2 UACA LGALS3 DYNLRB2 RFLNB TOM1 CHGB KPNA2 DUSP22 GCH1 PFKFB4 YIPF6 GRK3 RAB11FIP1 GRAMD4 HAPSTR1 HOXB1 JAZF1 GJA3 TMEM127 MPC1L CRACR2B TP53INP1 CAPS2 NHERF1 SLC25A37 NFIC LMO4 CARM1 CYP26A1 B2M KCNS2 RXRA TMCC3 ISCU GPCPD1 LARP7 NR4A3 TRIOBP LIME1 CD2 IFNA1 NBPF1 DUSP16 MLF1 EEPD1 MYO1F CPLX3 SLC38A8 ITGB7 UTRN NUDCD3 SLC7A14 COMP CTBP2 USP53 FGD4 ITPKB AKAP13 ZNF878 CLDN20 ARF1 IQGAP2 MSX1 ASB13 RNF152 PDIK1L PALM TP73 CPOX RTP5 RFTN1 ZNF695 RFC3 PRMT2IP EVA1A AZIN1 GSAP NETO1 PALD1 MYC AMFR EML6 GBP4 SLC7A11 RASA3 RBM6 IPCEF1 ABHD11 NAF1 ACSBG2 RAPH1 PTTG1 LIAT1 CTTN ZFP36L1 KIF13B MTMR2 WASF2 FCHO1 TRPS1 ARMC3 SMNDC1 GDF15 HLA-DQA1 HPN EFNA3 GJA10 NR2C2 DCUN1D3 EEF2K CD79A ALOXE3 GRAMD1A ERAP1 ZSWIM6 SPIDR NUCB2 NDST1 PMF1-BGLAP LRRC8E CARTPT DHRS4L2 MAPKAP1 SCARB1 PTTG2 C3orf62 ELAPOR2 SNX9 ARAP2 SERPIND1 PCDHGC5 H2BC13 TRIM43B UEVLD FAAP20 CSGALNACT1 SEMA4A H4C8 DYNLT4 FASLG EXT1 LMO2 TSPAN3 ERCC4 MNT HRC TES FNDC3B JAM3 FGF2 ULK4 PLXNA1 IRF2 NFAM1 STARD5 HNRNPL GNA12 MAP2K5 ST3GAL1 ZKSCAN3 HS1BP3 MRC2 PPIF BLTP3A HERPUD1 OSBPL3 SLC8A3 EFNA5 RAPGEF5 OLFM2 RASAL1 SH2D2A ST3GAL4 KRABD3 CALCOCO2 SLC7A10 COQ2 TPRG1 SLFNL1 ZNF280D FARS2 TMED7 POC5 ZBED3 HIVEP1 DCAF17 BCL2L1 SARAF CDC42EP3 ID2 SLC43A1 PTGES3 GATA3 CLEC2D PPP1CC MMS22L WDR18 ALOX5AP TMEM131L SIPA1L1 MYADM OR1F1 PIGT PTCH1 CIRBP MAP10 CPEB3 SRGN GALK2 DIP2C SMIM3 EGR3 APOL3 GYPC KCNAB2 LMNB2 SHH MNX1 TMEM266 SORL1 MSN CFAP73 EPM2AIP1 APOA1 RUSC2 ZNF710 MRI1 CDV3 PTGDS NOL11 TNFRSF17 PITPNM2 CALHM6 GPR146 PRDM10 DDHD1 BST2 NEURL1 P2RY14 MAST4 KLK4 ATP6V1G3 IGSF11 SPTBN1 ASAH2 TRIM8 IRF2BPL OPALIN STARD9 GPR35 ANKMY1 TNFSF14 ANGPTL4 IRF2BP2 ICAM5 RLF KAT7 CACNA1D INTS7 PPARGC1B TMEM208 WDFY2 FZD3 DDX10 MAST1 ELAVL1 ACYP2 RADIL STK24 KLHL29 LCA5 CDCA7L APCDD1L MAN2A1 GPER1 DLX6 AFF1 OFD1 SGCE SIGLEC11 ACY3 NLRP3 ZNF221 STEAP1B CABYR FRMD8 AP1G1 CD28 PTPA SUPT3H FHL2 UBE2E1 ZNF445 GOLM2 TMEM270 SAP30L KCNN3 PRSS12 PPM1E MICALL2 NT5DC4 GPR160 PER1 JPH2 KIF6 DTNB PRKCE ITGA4 STBD1 DCAF12 INPP5F ADGRD1 MEN1 SNAI2 ACADM CPD CDKN2C ANKRD46 SPTAN1 ESR1 KLF9 TBCA TRIM27 BOD1L2 NDFIP2 EXOC3 OR4E2 TMEM242 CXCL11 RREB1 PLK1 CPED1 MFAP5 KLF3 PCMTD2 CCNY ETV6 CXXC1 ESM1 CGNL1 CIC HIPK2 CCL3 WBP2NL LZTS1 TRIM56 RGS9 ANKLE2 PDP1 EGR2 TUBA8 DGKG ADTRP TMEM61 NPTX2 CD86 ADAMTS12 TRAPPC11 RPL19 AHRR ZNF395 ZNF213 NRBF2 LRP5 HNRNPA3 TNFRSF1A SMIM36 PARVB RGS3 GPRIN1 GATAD2B APC2 FLT1 DLG3 RNF169 TMEM158 CMKLR2 HS2ST1 RNASEH2B SMIM24 XRCC3 SRC GLDC FEZ1 HSPH1 MNAT1 PLAC8 XCR1 ENPP6 ID3 VRK2 CAMTA1 ITPA EDEM1 SMARCA2 GNA13 CASP7 SEMA6B MAF CRYBB1 SLC32A1 HIVEP2 GADD45B CEP135 DNMBP OLIG1 TRAK1 LINGO1 SEMA4D CNOT11 PTGER4 PDGFB CSPG4 AGTR1 ACTR2 TOX2 PHF20 TNIP1 ASXL1 SDHA SAXO4 NT5C3A KSR1 TRIP12 SIPA1L3 OSGIN1 HAND1 AFAP1 ADAMTSL5 PTGIS RDM1 THOP1 TMEM130 MTSS2 DENND5A MRPS18A GINS2 PANK2 SP3 TXLNB MUC17 AGO2 MEF2C PIGL ABTB2 TRAF1 RHCG BCAT1 H1-1 ZNRF2 ALKBH3 ZC4H2 SETD6 LYL1 MRPL39 LANCL2 GIMAP8 REL CYP19A1 SSU72L5 ACTA1 LIMD1 DYNC2I1 ODF1 H4C12 URM1 ABCC5 PLEKHA7 FNBP1 CD226 CCR7 COMMD1 RNF216 FSD2 KBTBD2 MRPL35 IL10 LRRC27 CRADD ANGPTL8 GINS1 LRPPRC RHOF ORAI2 ARHGEF12 KLHDC7B SEMA6A PLAAT2 CNTNAP1 CYTIP B4GALT1 PROK2 ACVR1B KLHL36 STK26 CLIC5 RAP1GDS1 ASAP1 KIF5C CIBAR2 GPR137B CLUL1 RPIA SLC37A1 TREH ZNF148 SGIP1 NET1 CYBB SOX9 HUWE1 RAD51B DNAJC15 CEP19 GPR171 HPCAL1 STAT4 CCNH ANKRD28 QPRT MYO6 GPR4 SLC25A19 SLC35H1 SPRY1 UTP11 DNAAF3 ZNF540 EPB41L1 OR13H1 SLC4A9 BUB3 CYRIB RNASE6 DPM2 TOPBP1 ADAMTSL4 BCL2L2 FIBCD1 SDCCAG8 CTCFL SMPD3 GNLY KCNK9 FCSK HES1 DNAH17 TPST1 TXN IL6R RAB35 PRKDC MYCBPAP BMP3 LPCAT1 PDCD1LG2 CDC25B E2F8 STK10 NMUR1 RPLP1 ATP10D SYNE2 CA8 INPP5A FAF1 MCTP2 TP53I11 NFKBIZ GRIN2D MED13 THBS4 MED12L ANKRD11 HDAC4 ADRB2 DOCK2 ABHD2 MEIS3 TRPV2 PIK3AP1 CCR9 SARM1 NECTIN2 ABR NENF IGF2BP3 SPIN2B KRT8 PSPH FTH1 TNFSF10 PTPN18 PACS1 RAB27A B4GALT6 ABCC4 PSTPIP1 DHRS3 RDX TACR1 RASAL2 INPP1 PLEK ATP8B1 RIGI FMN1 LRRK2 TMEM97 CFAP99 ZMIZ1 UBE2J1 PSMC2 PITX1 MAP3K14 LRRFIP1 LIFR AAGAB DAPP1 LRRC4 SLC6A9 TTC8 OVOL1 NME8 LRRC24 ANKRD53 EMX2 TMEM268 MREG CTXN1 TNFRSF8 KLF2 PLXDC1 EGF NFIA HES7 MIDEAS SPRY4 EDNRB TRIM2 VKORC1L1 TOB1 FBXW7 PREP TRABD2A PNMA2 SLC30A9 GPR15 SEZ6 ADM2 UST RNF157 PRR7 EFCAB9 DCUN1D4 NR3C1 BCOR ACTR3 CD58 SGMS1 CBX4 CADM1 SYNCRIP PWWP2B CCDC102A EEA1 AICDA SSUH2 H2BC26 PRDM15 MSL3 MICAL2 MPZL1 WDR26 BASP1 PPP1CB KCNRG MYO7B TP53INP2 EXD3 CYSTM1 RIPOR1 TAB2 VOPP1 PRR3 CAB39 AK4 MKNK2 VSIR TET3 SLA CDCA7 RASA1 MAN1A1 CRNN NAMPT SLC41A2 C1QTNF9 SERINC2 CD96 DUSP6 NUP93 FOXJ1 PPP1R37 ZNF629 ZDHHC21 CD27 MGAT5 TANK MAP2K6 LAMP3 SPARC CCND2 KIF13A PEX5L NDUFV3 ST7 MAML3 NPLOC4 GRM8 ARHGEF39 MPHOSPH8 HKDC1 PARVG FAM161A MKX PDE4B KLHDC4 TMEM123 AOPEP ARTN EPC1 PIM3 ARFGAP2 NEK5 S1PR1 DUSP2 SOAT2 NPM3 SKAP1 WNT16 PRPSAP2 UBASH3A CERS6 PTPRN2 SLC5A5 ELOVL6 SWAP70 BLM XIRP1 PTPN7 RPL39L KIF14 SH3RF3 SKA1 POLR3K LAIR1 STK17A SBF2 SPRED2 CALCB MUC12 CYTH1 RBM26 SELPLG TNNI3 FOXN3 SMIM29 SCARB2 ELOA EPHB1 LGALS9 ADAM11 PALM2AKAP2 PHKA2 USP3 GRIK4 PARP8 TLE3 POU4F2 UCKL1 KAT6B CBX6 SLC22A5 HERPUD2 RHBDF1 GPR174 AGPAT5 OTOS ZNF625 LRRC18 IL12B BOK PERM1 ZMYND11 KCMF1 ARHGAP24 WWP2 DPF3 ITGBL1 MC2R TINAGL1 PSAP DCK PLAU GABRR2 ASB2 USPL1 FNBP1L DAPK2 ITPRIPL1 MRAS MRPS10 GARIN3 KLHL6 TACC1 SLC9A8 HMCN1 JAK1 OSR2 CYFIP2 COL21A1 GAL3ST2 ACOT7 NFE2L3 BCR RRP1 NEU4 PLXDC2 DEPDC7 SLC46A3 MKI67 SCRT1 CEBPB RPS9 LZTR1 C16orf78 ADA2 PREX1 CFDP1 SUN1 PDE4A DPP7 TNF CXADR KLHL8 SMARCAL1 NUAK2 CBFB PRG4 TRAF3 ZEB1 TEC SREBF1 WIPF1 OXER1 LHFPL7 MATK HAVCR2 ARHGAP5 SLC2A5 PTMS DNAJB5 PPP3CA TRIT1 BIRC2 GPR63 CCDC167 FAM3D TARBP2 ARFGAP3 MAGEB2 TLNRD1 TTC7A TNFSF13B FNIP2 PDGFA LOXL4 DUSP29 CSMD3 GADD45G FAM117B CD22 ZNF579 NAGK KLHL25 TAF1B TNFSF11 SOX4 DENND1A IRS1 SH3BGRL PDZD2 TCF7 KLF6 ZNF48 SMIM20 GFAP MKLN1 TSNARE1 CEBPA ZNF608 NCK2 CHST15 OAZ2 MTFP1 HACL1 SCYL1 PPP2R5C UBE2E3 IKZF2 GIPR PDIA5 TRPV3 KHDC1 SHISA5 SLCO4C1 RC3H1 CLINT1 USP48 LGSN GSE1 RRAGC RPA1 CTLA4 POLG ZCCHC2

Column: NIHMS1928283-supplement-6.xls-c2c5c6_not_c3c8_DAP_linked_DEGs-ABCC4
Caption: 6 ! [3 ∪ 8] identified changes associated with successful EBV-induced immortalization (Figure 7; **Table S5**)
Genes (359): SLC7A6 MIDEAS TRAF1 KCMF1 PPP3CA GPCPD1 PARP8 BLM USP48 HNRNPA3 GADD45B ASMTL LRRFIP1 ANP32A LPCAT1 PDCD4 DENND5A CPEB4 AMFR CCND2 SLC41A2 SH3BGRL CALCOCO2 ERO1B EDEM1 RYK PRKCB CD79A WASF2 SLC35F5 PARVB PREX1 ZBTB38 ACADM BCL2 NUP93 DYRK1A HUWE1 ZNF608 AZIN1 ST7 CDCA7L NIFK BUB3 BST2 SMAD7 STK24 DMAC1 MRPL39 DNAJC15 PIP4K2A KCTD20 SLC37A1 ZFP36L1 MKNK2 ARHGAP5 ATP10D TOMM7 SUB1 TAB2 RASA1 TACC1 GNA13 PDCD1LG2 RNASEH2B STK17B KPNA2 AFF1 ASAP1 ZEB1 PPP1CB LAMP3 NT5C3A IL10RB HPCAL1 RLF ZNF652 CFDP1 ACTR2 UST IL21R CD27 STARD9 CERS6 KSR1 HERPUD1 NENF RFC3 MGAT5 TMED7 ARHGAP18 OAS1 FZD3 TES HS2ST1 POLR3K SYNE2 RPL39 RPL13 MAPKAP1 BIRC2 TLE3 CYTIP UBE2J1 LGALS3 LARP7 SGMS1 TYMS HSPB1 MXI1 NFKBIA ABHD3 RAD51B TRAPPC12 SDHA KIF13B PTTG1 STAT4 FOCAD CDC42EP3 PUDP EPM2AIP1 PLEK INPP5A AGPAT5 RBM26 HNRNPL GALK2 RPL19 SUSD6 AGO2 TRIP12 ZNF395 CABLES1 CSGALNACT1 LGALS9 GRK3 MACF1 ARF1 UTRN WDR26 WIPF1 IRF2BP2 TNFRSF8 CASP7 RAPGEF2 DDHD1 LAT2 SLC7A11 DTNB CCDC167 NFKBIZ RFC1 KCNN3 ELOA TRIM56 FTH1 EXOC3 PPP1CC RPA1 TRIT1 IFIT1 TXNDC5 USPL1 ADSS2 IKZF2 KLHL36 JAK2 ARFGAP3 LPIN1 TANK CLASP1 NCK2 ETS1 AK4 SYTL3 PRKDC PRDM1 LRPPRC PTPN22 HERPUD2 AKT3 MANBA NUDCD3 MEF2A AHRR CPED1 MKI67 CD226 ACSL3 HIVEP2 FNBP1 COMMD1 SPTBN1 STK10 POC5 CDV3 FOS GSTO1 NCOR2 JAK1 GPR137B GMFG TNIP1 SDCCAG8 EEF2K RPLP1 KCNAB2 TCEA1 TSNARE1 MMS22L CBX6 BAZ2B MAPK6 NUB1 DCUN1D4 SPN TUBB BASP1 TMCC3 HMGB1 OSBPL3 B3GNT2 FBXW7 GYPC ANKLE2 CYBB JAM3 PHF20 HDAC4 BCL2A1 NR3C1 RNF38 DUSP22 IPCEF1 SKAP1 PAN3 SH3KBP1 CD86 MED13 PLAC8 GSE1 RDX NUCB2 UBE2E1 EHD4 SUN1 LMNB1 B4GALT5 ERP44 CEP135 RHEB ASXL1 CAMK2D PFKFB4 BTN3A2 SFMBT2 CREBRF GPR174 PIK3R5 CPEB2 TEC DNAJA1 ANKRD28 RCBTB2 ZC3H12C ZFP36L2 STK26 HK2 SPTAN1 ID3 RREB1 RNF19A IRF2 ARHGAP26 EIF1 DDX10 ABR DYNC2I1 TET3 TOPBP1 DUSP4 AKAP13 CD38 MRPS25 OFD1 TPP2 KLF13 NAF1 MKLN1 SMNDC1 SLC15A4 PANK2 PIK3R1 IGF2R B4GALT1 NDUFV3 ENTPD1 TOMM20 SSBP4 KBTBD2 SMARCA2 SBF2 NASP RBL2 ITPK1 PTPN7 ZNF148 MAP3K5 CCL3 SLC25A46 STX18 MYCBP2 B2M TMEM131L STK17A MYO1D TBCA RPIA INTS7 DCLRE1C SCARB1 URM1 DBI DUSP2 RTTN LIMD1 MTDH RPA3 HSPH1 MEF2C MYC CCNL1 USP3 PIM3 HSPA9 UBE2E3 DENND1A WDR76 CAND1 CD164 RAPGEF5 SRGN CIRBP SLC25A37 ELAVL1 ZFAT CARM1 RAP1GDS1 SH3BP2 IER5 TMEM123 PTGES3 MPHOSPH8 GATAD2B CLEC16A AP1G1 RPS9 DOT1L
